Gene lists read by software from the paper's tables and supplementary files (Rummagene). Names were converted to human gene symbols, whatever the organism studied; row order is not kept.

Genes (18): INHBA CHI3L1 MMP7 SLC7A5 KLK10 MMP3 DPEP1 TGFBI SERPINB5 SLC6A14 CXCL1 TACSTD2 PSAT1 CXCL11 CXCL3 MMP1 SRPX2 CST1
Column: CAM4-13-e70460.nxml-TABLE_1-Gene_name

Genes (5): MMP7 PSAT1 SLC7A5 INHBA TGFBI
Column: CAM4-13-e70460.nxml-TABLE_2-Gene_name; CAM4-13-e70460.nxml-TABLE_3-Gene_Name

Genes (6): ACTB INHBA PSAT1 TGFBI SLC7A5 MMP7
Column: CAM4-13-e70460-s002.docx-0-Gene_name

Genes (6): GAPDH MMP7 TGFBI PSAT1 SLC7A5 INHBA
Column: CAM4-13-e70460-s002.docx-1-Protein_name

Paper: PMC11615507
